Paper: PMC6844603
Source: Rummagene, which extracts columns of genes from supplementary tables. Genes are given as human symbols even where the study used another organism, and not in the table's order.

Column: ijmm-44-06-2103.nxml--mRNA
Caption: Tbx18 and Shox2. The primers used were synthesized by Invitrogen; Thermo Fisher Scientific, Inc. (**Table I**)  Sequences of primers for reverse transcription-quantitative polymerase chain reaction analysisSK4Oct-4Sox-2Tbx18Shox2cTnIHCN4GAPDH
Genes (5): GAPDH, HCN4, KCNN4, POU5F1, TNNI3
